Source: Rummagene, which extracts columns of genes from supplementary tables. Genes are given as human symbols even where the study used another organism, and not in the table's order.

Genes (20): CCNE2, DTL, FEN1, GINS2, GMNN, MCM2, MCM4, MCM5, MCM6, MSH2, NASP, PCNA, PRIM1, RAD51, RFC2, RPA2, RRM1, SLBP, TYMS, UBR7
Column: pnas.2531951123.sapp.pdf-7-Gene

Genes (6): BLM, CDC45, CDC6, EXO1, RRM2, TIPIN
Column: pnas.2531951123.sapp.pdf-8-Unnamed_0

Genes (17): AURKB, BIRC5, CCNB2, CDC20, CDK1, CHAF1B, CKS1B, CKS2, JPT1, KIF11, KIF20B, NDC80, POLA1, SMC4, TOP2A, TUBB4B, UBE2C
Column: pnas.2531951123.sapp.pdf-9-USP1

Genes (14): ANLN, AURKA, CBX5, CDC25C, CENPE, CKAP5, CTCF, ECT2, G2E3, KIF23, KIF2C, NCAPD2, NEK2, RANGAP1
Column: pnas.2531951123.sapp.pdf-10-TTK

Paper: PMC13079939
